Paper: PMC6910870
Source: Rummagene, which extracts columns of genes from supplementary tables. Genes are given as human symbols even where the study used another organism, and not in the table's order.

Column: v1.xml-Table_2-Gene_name
Genes (5): CXCL8 IL18 TLR4 CD14 CXCL2
